Paper: PMC7016654
Gene lists read by software from the paper's tables and supplementary files (Rummagene). Names were converted to human gene symbols, whatever the organism studied; row order is not kept.

Column: cancers-12-00011.nxml--Molecule
Caption: we focused on quantitative analysis of individual SWF samples collected 48 h after BCS (**Table 1**)  Role of immuno-modulatory molecules significantly changed in surgical wound fluids from BCS and IORT patientsCTACKG-CSFHGFIL-1 betaIL-12IL-13IL-7IL-8MCP-1MCP-3MIFPDGF-betaRANTESSCGF-betaTNF
Genes (9): CCL2 CCL27 CCL5 CCL7 HGF IL13 IL7 MIF TNF
